Paper: PMC12697692
Source: Rummagene, which extracts columns of genes from supplementary tables. Genes are given as human symbols even where the study used another organism, and not in the table's order.

Column: iovs-66-15-4_s009.xlsx-Functions_of_selected_proteins-Protein
Genes (47): BSN CABP4 CACNA1F CACNA1S CACNA2D4 CAMK2D CAMK4 CFL1 CPLX3 CPLX4 CTBP2 DMXL2 DNM1 GNAO1 GNB3 GNB5 GPR179 GRM6 GRM8 KCNB1 KCNV2 LRIT3 LRRTM4 NFASC NYX PACSIN1 PCLO PCP2 RAB3A RGS11 RGS7 RGS9BP RIMS2 RPH3A SNAP25 STX3 SV2A SV2B SYNJ1 SYT1 SYT7 TRPM1 UNC119 UNC13A UNC13B VAMP1 VAMP2

Column: iovs-66-15-4_s010.xlsx-Sheet1-Protein
Genes (33): BSN CABP4 CACNA2D4 CAMK2D CFL1 CPLX3 CPLX4 CTBP2 DMXL2 GNB3 GNB5 GPR179 GRM6 KCNB1 KCNV2 LRIT3 NFASC PACSIN1 PCLO PCP2 RAB3A RGS7 RGS9BP RPH3A STX3 STXBP3 SV2A SV2B SYNJ1 SYT1 SYT7 UNC119 VAMP2
